Gene lists read by software from the paper's tables and supplementary files (Rummagene). Names were converted to human gene symbols, whatever the organism studied; row order is not kept.

Genes (297): CYTH3, UBA1, GNAI3, ABI1, DCTN1, PRDX1, GNAO1, SV2A, TSG101, CORO2B, YWHAE, MAP1LC3A, TUBB4A, CLTA, ADAM23, EPRS1, SORBS2, RPL3, SIPA1L1, NPTN, TAOK1, NEBL, ATP5PB, GSK3B, CCT3, NDUFA10, CAMK2B, RPS16, PDHB, GNA11, COXFA4, PPP3CA, NDUFB10, BIN1, VAPB, ALDOC, RDX, PHLDB1, TWF1, SNAP91, HSPA4L, ABI2, ENO2, ACTR2, BAIAP2, SLC25A22, CBR1, VDAC1, DPYSL3, RAB5A, MTCH2, PRKAR2B, VDAC2, HADHA, SFXN5, SLC25A3, PI4KA, LDHA, TUBA1A, GPD2, RTN3, CTBP1, NDUFA7, HNRNPK, NDUFS6, LANCL2, ARPC3, MTX1, SLC25A4, RAP1A, EEF1D, CTNND2, MSN, CDC42BPB, NDUFS7, PHB2, DCLK1, DNAJA3, GPX4, PLCB1, SRC, ACSL6, ANK2, PPP1CB, ADD1, SH3GL2, DYNLL2, NDUFS2, CCT8, SPTBN4, SUCLG1, DDAH1, EEF1A2, SPTBN1, ARPC2, DNAJA2, GRIA2, TRIO, PRKACB, DBNL, HSD17B4, PFKL, TUBB2B, EMC2, PSMD2, GIT1, CADPS, ATP6V0D1, NCKAP1, IQSEC1, RAC1, FLOT1, SLC25A13, RAB6A, DLGAP4, RAB35, ATP2A2, KCNAB2, AP2M1, RAB10, ACTN4, CAPZB, ATP5MF, ATAD3A, CSNK1D, VIM, EZR, ROGDI, NIPSNAP1, HSPA9, IDH3A, HSPA4, TNR, DDX3X, WDR37, NCKIPSD, SLC1A3, FSCN1, DPYSL4, ARHGEF2, PGAM1, MAOA, ATP6V1C1, GNB5, DDOST, PFKM, CDC42, ATP6V1D, ATP6V1G2, PDE2A, CNP, ACTN2, UQCRFS1, HNRNPA1, EEF1G, YWHAZ, PURA, EPB41L1, SLC25A1, KCTD12, SLC1A2, NDUFV1, CCT4, PPP1CA, PTPRS, UQCRC1, SLC2A1, NIPSNAP2, SFXN3, RPL14, AHCYL1, UCHL1, RAB1A, CYCS, TRAP1, SYNJ1, VAMP2, RAB3A, CRMP1, TUBA1B, EFHD2, CAPZA2, SFXN1, PACSIN1, AUH, PPP1CC, SAMM50, SYNPO, DSTN, HSPA1A, ANK3, YWHAH, SPTB, ATP5PD, WASF1, ATP1B1, DPYSL2, TCP1, KIF2A, RPS3, CLU, ERLIN1, SHANK3, ACLY, ARPC4, HSP90AB1, ITSN1, MAP1A, NDUFB8, STX1A, NAPA, IQSEC2, SLC25A11, COX5A, TAGLN3, DNM2, COX6C, NEFL, SUCLA2, MAPK1, EEF1A1, YWHAB, TOMM70, GNAQ, RPN1, GDAP1, CCT7, CKB, CKAP5, FYN, PURB, PPP1R9A, GPC1, ACAT1, RPS8, VPS18, NDUFA9, CYFIP2, KIF5C, PCBP1, CAP1, ATP1A1, MAPT, NCAM1, DMXL2, KPNB1, ATP5PO, AFG3L2, DLG3, NEFM, HOMER2, PPP1R9B, CSNK2A2, SBF1, NDUFB9, GRIN1, TUFM, LASP1, LINGO1, DDX17, HOMER1, MYH10, ARF1, CIT, MBP, DNM1L, NDUFA2, HSPA5, SRPK2, DCTN2, COX4I1, PTPRZ1, ATP2A1, RAB5C, CAND1, NCDN, SND1, CSNK2A1, GNB2, STRN4, NEFH, ALDOA, INA, MYO1D, CALCOCO1, FKBP8, CYLD, ACTR3, USP5, SLC25A5, CYTH2, ERLIN2, ACTN1, VPS35, WDR48, RAPGEF2, SPTAN1
Column: Table1.XLSX-Sheet1-Unnamed_1
Caption: Click here for additional data file

Paper: PMC10175600
